Paper: PMC13555878
Gene lists read by software from the paper's tables and supplementary files (Rummagene). Names were converted to human gene symbols, whatever the organism studied; row order is not kept.

Column: v1.xml-Table_1-Official_gene_symbol
Genes (5): HPRT1, IL1A, TBP, TNF, YWHAZ
